Paper: PMC9287891
Gene lists read by software from the paper's tables and supplementary files (Rummagene). Names were converted to human gene symbols, whatever the organism studied; row order is not kept.

Column: 12876_2022_2421_MOESM8_ESM.xls-Sheet1-necroptosis-related_genes
Caption: files 1, 2, 3, 4, 5, 6: Table S1–S6, and complete clinical data of 1**8**  Additional file 8: Table S8. The list of 102 necroptosis-related genes obtained from Kanehisa Laboratories (www.kegg.jp/kegg/kegg1.html)
Genes (95): RBCK1, MLKL, BAX, SHARPIN, PARP3, TNFRSF1A, IL33, STAT2, TNFRSF10A, PARP2, VPS4A, TRAF5, USP21, IFNG, VDAC1, VDAC2, CYLD, TNFSF10, IL1B, DNM1L, ZBP1, TYK2, TLR3, JAK1, CFLAR, FASLG, MAPK8, STAT1, GLUD2, FTL, IRF9, TLR4, HSP90AA1, IFNGR2, FTH1, STAT4, FAF1, PARP4, BID, BIRC2, TNFRSF10B, CHMP1A, PLA2G4A, IFNAR1, ALOX15, SMPD1, CHMP5, RIPK1, PPIA, JAK3, CAPN1, NLRP3, CAPN2, RNF31, BIRC3, PPID, AIFM1, BCL2, TRPM7, JAK2, TRADD, TNFAIP3, GLUD1, CHMP2B, CHMP6, XIAP, EIF2AK2, CYBB, VDAC3, HMGB1, TRAF2, CHMP7, TICAM1, CASP8, STAT3, CHMP4A, IFNGR1, CASP1, PYCARD, CHMP2A, STAT6, IL1A, IFNAR2, FAS, SPATA2, STAT5A, STAT5B, FADD, RIPK3, CAMK2B, PGAM5, IFNB1, CHMP4B, TNF, SQSTM1

Column: 12876_2022_2421_MOESM10_ESM.xls-Sheet1-necroptosis-related
Caption: EC patients (Additional file 7: Table S7) from the TCGA database. A total of **10**  Additional file 10: Table S10. The correlation between necroptosis-related genes and lncRNAs
Genes (76): TYK2, CFLAR, TRPM7, STAT1, CHMP4B, STAT2, BCL2, IL1B, TNFSF10, CAPN1, FTH1, TNFRSF10A, CHMP2A, TNFRSF1A, BIRC2, STAT4, NLRP3, RIPK1, VDAC3, CHMP2B, FTL, JAK2, SHARPIN, GLUD2, IFNAR2, BAX, PARP2, IFNGR1, TLR4, TNF, MLKL, ZBP1, BIRC3, IL1A, JAK3, JAK1, GLUD1, PPIA, CHMP7, VDAC1, STAT6, RNF31, USP21, TNFRSF10B, TRADD, RIPK3, IFNG, TRAF2, VDAC2, AIFM1, DNM1L, CYLD, STAT5A, PPID, BID, HMGB1, SPATA2, SMPD1, IRF9, SQSTM1, ALOX15, CHMP4A, STAT5B, CASP8, EIF2AK2, FADD, RBCK1, XIAP, TNFAIP3, IFNAR1, TRAF5, PYCARD, PARP4, TLR3, CHMP6, IL33
